Paper: PMC7726320 (part 1 of 3)
Source: Rummagene, which extracts columns of genes from supplementary tables. Genes are given as human symbols even where the study used another organism, and not in the table's order.

Column: fonc-10-598801.nxml--GENE
Caption: DFS of PRAD were identified, including CACNG4, SLC2A4, EPHX2, CA14, NUDT7, and ADH5 ( **Table 3**)  Risk genes in the prognostic risk modelCACNG4SLC2A4EPHX2CA14NUDT7ADH5
Genes (6): EPHX2, SLC2A4, ADH5, NUDT7, CACNG4, CA14

Column: Table_1.xlsx-Sheet1-MPI
Caption: xenobiotics by cytochrome P450, drug metabolism cytochrome P450, and drug metabolism other enzymes ( **Table S1**)  The 41 metabolism pathway gene sets collected to evaluate the metabolic status of PRAD samples  Click here for additional data file
Genes (34): ACSS2, MBOAT2, POLR2G, CPT1A, GAL3ST1, ACP4, GGT7, NT5C2, PEMT, ENPP2, EPHX2, METTL6, ALDH1A3, UGT1A10, PLCB2, SRM, XDH, NMNAT1, RPE65, AACS, CA5A, ENPP3, CYP2F1, GCK, GLUD2, MPI, MAOB, ACO1, JMJD7-PLA2G4B, ALAS1, CYP2E1, CNDP1, SULT1E1, AMD1

Column: Table_1.xlsx-Sheet1-PMM2
Genes (32): PAFAH1B1, AHCY, CYP2E1, GGT1, GPAM, MAOA, ALDH1B1, PLCB1, GFPT2, MAOB, NT5C2, PLA2G15, CA5B, GLYCTK, COX10, GALK1, ENPP3, PAPSS1, PDHB, UGT1A8, CPT1C, PCK2, PLA2G6, SRM, AZIN2, ALAS2, ALDH3B1, SGPP2, CSAD, CYP3A5, POLR2G, GCK

Column: Table_1.xlsx-Sheet1-PMM1
Genes (35): ALDH1B1, MTHFD2, POLR2H, AGXT2, ENPP3, LIPG, IDO2, UGT1A10, GSTP1, GPD1, ADI1, UGT2B28, GGT5, INPP1, ALDH3B2, BUD23, GLUD2, GFPT2, UGT1A7, ALOX5, HPD, ENPP1, MAOA, GLYCTK, PLA2G2E, GLB1, AKR1C4, CYP2J2, SULT1A4, CA6, PLPP3, ECHS1, ABAT, ACADS, ME3

Column: Table_1.xlsx-Sheet1-FBP2
Genes (33): SEPHS1, LPCAT1, ACP6, CYP4A11, SULT1A3, PLA2G10, GALC, GGT1, AOX1, UPB1, CYP3A4, ALDH9A1, UGT1A6, GRHPR, GALE, GLS2, GSTT2, ENPP3, GPD1L, ALAS2, ENPP1, MAOB, AHCY, IPMK, AMY2B, ACADS, POLR2E, CPS1, CA12, DGKZ, ALDH1B1, GALK1, EPHX1

Column: Table_1.xlsx-Sheet1-PFKM
Genes (36): ALDH1B1, UGT2B28, DGKE, GGT1, GSTT1, B4GALT1, RFK, UGT1A8, DNMT1, PLA2G3, ALDH3A2, PDHB, GLS2, SGMS2, ALDH2, BST1, GALE, PLCD1, ACADSB, AGXT2, POLR2F, ARG1, LPGAT1, GAD1, POLR2E, CA7, CYP3A5, CYP2J2, GSTP1, CS, CYP3A4, PAPSS2, PLA2G2A, AOC2, MAOA, PDHA1

Column: Table_1.xlsx-Sheet1-GMDS
Genes (37): GMPS, ACADL, UGT2B28, HAO1, PCK1, BAAT, GPAM, ARG2, GGT1, POLR2I, GSTT2, ABAT, TYR, GSTZ1, ENPP6, HPD, RDH8, SEPHS2, ACADM, PMM2, GLUD2, AANAT, CHST11, AKR1B10, MAOA, DGKD, METTL6, SDS, ACP3, GBA1, UGT1A7, GAD1, PGM2, PLCB3, POLR2F, NNT, PLA2G4A

Column: Table_1.xlsx-Sheet1-PFKFB4
Genes (37): FLAD1, DHRS3, PDHA2, LALBA, GSTT1, PGM2, SPHK2, GAD2, HGD, CYP3A4, PDHA1, RRM2B, AOC2, DGKH, MDH2, ALDH3A1, CA2, LPCAT4, CYP2C18, GOT2, TRDMT1, ALDH2, PLA2G3, PLA2G5, UXS1, ACAT2, POLR2J, METTL2B, ADSS2, ENPP1, GLUD1, AOX1, SULT1A1, MBOAT2, PLCB4, ALAD, UPP2

Column: Table_1.xlsx-Sheet1-PFKL
Genes (39): XDH, GATM, ACADM, UGDH, DNMT3A, MBOAT7, MIOX, MBOAT1, CD38, PMM1, ADSL, ACAT1, BUD23, CPS1, GGT6, PLA2G4E, UGT1A5, HPRT1, CYP2C18, SMS, METTL6, POLE3, WARS1, AKR1C3, GLS, SULT2B1, GSTP1, CYP1A2, ALDH2, HEMK1, UGT1A6, GSTZ1, ALDH1B1, NEU2, PFKM, MDH1, PLA2G12B, TYR, AOC2

Column: Table_1.xlsx-Sheet1-MTMR6
Genes (39): ALDH1B1, CYP2C18, GSTT2, MIOX, PLA2G4B, MTHFD2L, JMJD7-PLA2G4B, MGAM, PDHA2, GLUD1, DNMT3B, AMDHD2, CDA, ALDH3A1, CA3, ASL, TPI1, HAL, PLPP3, PGD, GGT6, SUOX, ALOX15, LDHC, CDO1, IDO1, CYP4A11, PFKL, ACAT2, CPOX, MTMR7, NT5M, SDS, CHAT, POLR2I, TYMS, GK, ADH1B, PTGIS

Column: Table_1.xlsx-Sheet1-TPI1
Genes (39): DGAT2, CKMT1A, COMT, NADSYN1, PLA2G4E, GYS1, CHPT1, ADO, LCMT2, HNMT, HAGH, MGAM, UGDH, GSTO1, AOC3, ACAT1, TXNRD1, HIBCH, MCEE, GLS, BLVRA, LDHC, ACAT2, POLR2J, CYP2D6, ADH1C, BPNT1, INPP5A, ALOX12B, CAT, NEU1, MTMR6, CA4, GNPDA2, LPCAT1, PLA2G2F, PGP, GSTT1, GUSB

Column: Table_1.xlsx-Sheet1-PHPT1
Genes (39): GYS2, CYP4F2, PAPSS1, NME6, CHST13, UGT2B28, GLS2, PHPT1, INPP5B, NUDT12, JMJD7-PLA2G4B, PAH, FADS2, ADH1B, GMDS, OXCT1, ALDH2, AKR1C3, HK2, DDC, IMPDH1, IL4I1, ACER2, ABAT, AGPS, GSTA5, UGT2A1, POLE3, ASL, ADH4, PTDSS1, P4HA2, HADHA, ACAT2, MTHFD1L, GK2, GNMT, AOC3, ACADVL

Column: Table_1.xlsx-Sheet1-PFKFB3
Genes (36): PLA2G6, ALDH9A1, GLUL, BLVRB, ADH5, ACY3, SMS, ACAT2, SULT1A2, ALDH6A1, SHMT1, HK2, CYP2C18, EHHADH, UGCG, GSTZ1, PAPSS2, IL4I1, HK1, BUD23, MTHFD1, ACHE, IMPDH2, ADSS2, GLA, MTMR1, HADH, UXS1, ACAT1, MGST2, POLR1D, ACOX3, FMO4, NT5C1B, GOT1, INPP4A

Column: Table_1.xlsx-Sheet1-FCSK
Genes (37): DEGS2, BDH1, PNPT1, PTGES2, NT5C3A, HK3, IL4I1, CA8, GNPNAT1, GCAT, HAO2, PLA2G2C, PRPS2, LDHB, ALDH2, LAP3, PLA2G3, PRDX6, PLA2G2E, CHST12, ALDH7A1, DGAT2, PAFAH1B3, CES2, ALDH3A2, ACSS1, ACAT1, ACAA2, INPPL1, GPT, TRMT11, CKB, CYP2C18, UGT1A5, ACP1, ALDH1A3, ADH1C

Column: Table_1.xlsx-Sheet1-PFKFB2
Genes (37): HADH, CA14, ADSL, POLR2K, TAT, ADH1A, ADH1B, ADH4, METTL2B, HK1, LDHB, HADHA, UROS, DGKZ, UCKL1, ACADM, AFMID, NMRK1, ARSA, GSTZ1, NANS, GALT, PLA2G2D, NOS3, SYNJ2, AGK, PLA2G2E, ENOPH1, MGST1, PHGDH, PLA2G10, MARS2, GFPT1, LDHC, ACP2, ALOX15B, UGT1A9

Column: Table_1.xlsx-Sheet1-MTMR1
Genes (38): ALDH3B1, NT5C1A, BCO1, ACP5, ETNK1, PLA2G2A, TKFC, G6PC2, CYP2S1, GBA3, ECHS1, DHODH, LDHD, PLA2G10, ADH5, NOS2, UPB1, ALOX15, HCCS, ALDH7A1, PIP4K2B, HADHB, BHMT, DMGDH, DDC, GPT2, PLA2G3, NME6, SPHK1, ACSM1, HYI, GLUD1, MGST3, MIF, UGT2B11, SCLY, UGDH, OGDH

Column: Table_1.xlsx-Sheet1-PFKFB1
Genes (38): AHCYL1, CA9, RDH10, POLD3, CYB5R3, HAGHL, GSTO1, PLA2G12A, PLCD3, DGKE, UGT2B11, GSTA3, ACO2, ADH7, HADHA, ADH1C, GOT2, GLA, POLR1D, DDO, PAFAH2, ALDH9A1, ALDH7A1, GUSB, SHMT2, TPMT, JMJD7-PLA2G4B, UGT2A1, NOS1, TPH1, PLA2G4A, HMGCL, SGPL1, QPRT, ALDH3B2, NAA80, AGPAT3, MTMR2

Column: Table_1.xlsx-Sheet1-AKR1B10
Genes (36): NAMPT, ALDH9A1, TREH, DGKD, ADSS1, ADH4, CYP4A22, ADH1A, AOC3, CA1, GOT2, PNPT1, IL4I1, PIKFYVE, GSTM1, CYP3A43, UGT2B10, NEU3, CDO1, PLA2G6, ACOX1, AWAT2, ACSS1, NAT1, ALDH3A2, HADHA, GUSB, SRR, DBH, POLR2L, AKR1B10, GGT7, CYP26A1, GFPT1, PLA2G2A, GANC

Column: Table_1.xlsx-Sheet1-FPGT
Genes (35): FCSK, ALDH3A2, PLA2G5, UGT2B7, DDC, POLR2K, AGPAT4, GGT5, GPX7, ECHS1, CES5A, AMY1A, SMPD4, IMPA1, PSAT1, PLA2G4E, NT5C, APIP, LDHB, DPYS, PCCB, NME1-NME2, GLUL, GSTA5, ADH5, GLS, PLA2G4A, LCT, UGT2B11, ACY3, PLA2G2E, FTMT, ADH7, ADH6, PCYT1A

Column: Table_1.xlsx-Sheet1-KHK
Genes (35): GOT1, MGST2, GSTA4, ADH6, PDE11A, SGMS1, MAT2B, NMNAT3, UGT1A9, PLA2G5, METTL2B, AMY1B, GAD1, ACYP2, PLA2G10, UGT2B4, AFMID, AKR1B1, GSTO1, BHMT, IMPA2, CYP2C9, ALDH9A1, AMT, PLA2G12B, GALK2, HIBCH, P4HA1, POLA2, DPYD, NANP, PLA2G1B, DGKH, HEMK1, CYP2A13

Column: Table_1.xlsx-Sheet1-FBP1
Genes (33): GAD1, EHHADH, GAD2, CYB5R1, AMY1C, JMJD7-PLA2G4B, ADH1B, UGT2A3, PNP, PNLIPRP2, ME1, PLA2G4B, POLD3, PLA2G2A, HAL, ADH1A, ACSL6, G6PC1, CYP1A1, MMAB, MGST1, PIP5K1A, LDHAL6B, MAT1A, ACER3, GPX6, LCMT2, AWAT2, MLYCD, PLA2G12B, GLDC, UPRT, AOC1

Column: Table_1.xlsx-Sheet1-MTMR2
Genes (33): ASNS, TAT, DLD, UGT1A4, CYP1A2, PLA2G4A, GOT2, UGP2, PIP5K1B, HADHA, FPGT, NMNAT2, CHPT1, ALDH3A2, POLR2L, CYP26C1, FECH, UROC1, LCMT1, PLA2G4B, ADH1B, ACYP1, FMO1, AMY2A, ALDH7A1, GSTA5, GSTM4, PNLIPRP1, PCCA, CERK, PLA2G2F, CANT1, ALDH1A3

Column: Table_1.xlsx-Sheet1-HK2
Genes (33): CA13, MGST2, GGCT, UGT1A1, TRMT11, PNLIP, ALDH7A1, HEXB, CBS, ALDH9A1, UGT2B11, MBOAT1, LAP3, CYP3A7, CYP1B1, AGXT, PLA2G5, GAMT, PLA2G2C, ISYNA1, SMS, SMPD2, NT5E, PLA2G7, ACSM3, ADH1C, NME4, AK1, PGM1, HMOX1, AHCYL1, FMO2, CYP2C19

Column: Table_1.xlsx-Sheet1-HK3
Genes (33): AHCYL2, UGT1A1, PYGB, CYP2C8, NME1, ALDH3B1, HEXA, GSTM3, AOC1, ENPP7, ALDH3A2, NADK, INPP5J, HMOX2, UGT2B17, CTH, AGMAT, GLUL, MGST1, AKR1B1, MTAP, PLA2G2F, PLA2G6, ASMT, ADH4, PTGS2, NME1-NME2, GAD2, LDHAL6B, DGAT1, PSPH, MGST3, PLA2G2D

Column: Table_1.xlsx-Sheet1-HK1
Genes (30): PLA2G12B, ALDH7A1, NNMT, GLYCTK, PYGM, AGXT, ECHS1, ME2, UGT1A3, PLPP1, SUCLG1, NIT2, GSTM2, MAT2B, CTH, B4GALT2, AK2, HK2, NME2, ACSM4, DEGS1, FMO3, CYP2C9, GOT1, UGT2B11, INPP5K, CYP2B6, ADH4, MGST3, PLA2G2E

Column: Table_1.xlsx-Sheet1-ALDOA
Genes (30): MLYCD, PYCR1, PPOX, DLD, AK4, GOT1, GSTM5, PLPP2, ALDH3B2, PLA2G12A, ADH5, NME3, SGPP1, PTGS1, SYNJ1, PLA2G10, HK1, UGT1A10, PYGL, GAA, SARDH, ALDH9A1, LPL, FTCD, HMGCS2, MAT2A, UGT2A3, LDHA, GSTA3, UGT2B15

Column: Table_1.xlsx-Sheet1-ALDOC
Genes (29): AMDHD1, ALDH9A1, MDH2, GSTM1, NEU4, PLCD4, ALDH1B1, EHHADH, KMO, LPCAT3, ADH5, PFKP, MTR, POLR3C, AMT, ALDH4A1, CYP2A13, POLA2, CYP2C19, GSTA1, UGT1A8, PLA2G4B, LDHA, PLA2G2C, MARS1, UGT2A3, HK3, ASS1, FTH1

Column: Table_1.xlsx-Sheet1-ALDOB
Genes (25): GLA, CANT1, HEMK1, ALDH18A1, HMGCS1, ITPKA, UGT1A7, PLA2G2A, DLAT, CAD, POLR3G, UGT1A4, UGT2B10, CHDH, UGT2B11, CYP2C8, GSTA2, PAFAH1B2, ASPA, DGKQ, GALT, SUCLA2, ALDH3A2, PLA2G2F, CBS

Column: Table_1.xlsx-Sheet1-MTMR7
Genes (26): AMPD1, ALDH2, UGT2B7, UGT1A1, ACACB, CBS, GSR, POLR3F, MAT1A, ITPA, MDH1, CYP2C9, ADH1A, GNE, SAT1, WARS2, ETNK2, ALDH7A1, ITPKB, LCMT1, ALDH5A1, ALOX12, ACER1, ACSL5, PLA2G2D, CYP3A7

Column: Table_1.xlsx-Sheet1-TSTA3
Genes (28): AHCYL2, FMO5, GOT2, UGT1A1, HDC, CYP2C9, AMPD3, ADH1A, PLA2G1B, UROD, LPCAT2, NAGK, CTH, PLPP1, DGKB, GSTA4, GSS, ALDH7A1, ASS1, EHHADH, NAGS, MMUT, PLA2G4A, ALDH5A1, NUDT2, UGT1A6, UGT1A3, ITPK1

Column: Table_1.xlsx-Sheet1-AKR1B1
Genes (26): GPX7, UGT1A10, ASNS, PLD1, CTH, CYP2C19, PRIM1, ASAH1, CHIT1, AMPD2, CDIPT, GSTA4, DGKG, PLA2G5, RRM1, UGT1A3, LCMT2, DAO, UGT2B4, SUCLG2, BDH2, UGT1A5, PIPOX, OGDHL, EHHADH, PC

Column: Table_1.xlsx-Sheet1-SORD
Genes (25): GCDH, PPAT, INPP4B, PLA2G12A, GLO1, OXCT2, PLPP2, UGT1A8, AMD1, UAP1, CYP26B1, AKR1A1, RRM2, COX15, DAO, PRIM2, MAT2A, CYP2A6, ACACA, NME4, GPX6, PLA2G12B, TRMT11, CYP2C19, GSTM4

Column: Table_1.xlsx-Sheet1-GMPPA
Genes (24): DGKA, HMBS, CYP2A7, ACSS3, ACSM2A, ALDH7A1, CYP2C8, NME5, GOT1, PLD2, MAOB, ASPA, SMPD1, DHRS9, RENBP, LDHAL6B, GUCY2D, PLCE1, CYP2C19, GCLC, GSTM4, PLA2G4B, MPST, UGT1A7

Column: Table_1.xlsx-Sheet1-PFKP
Genes (22): ACOX3, TYRP1, CP, NME1, PLPP3, UGT1A10, GSTK1, DPYS, POLD4, CHIA, LDHAL6A, MAOA, LDHA, AOC1, PTDSS2, CYP2C8, PLA2G1B, ACSM5, UGT1A6, GSTM3, B4GALT6, ALDH6A1

Column: Table_1.xlsx-Sheet1-GMPPB
Genes (22): TYMP, TAT, UGT2A3, DGAT1, CBR1, PIP5K1C, CPS1, PGM2L1, GSTM3, INMT, ACACB, DTYMK, LIPC, L2HGDH, ACSL1, PLA2G2F, GPX5, SPTLC2, NPL, CYP2B6, ATIC, DNMT3L

Column: Table_1.xlsx-Sheet1-Unnamed_35
Genes (19): UGP2, GSTM2, PIK3C3, PCYT2, ACAA1, CTPS1, P4HA3, NME2, UGT1A8, AGL, ACACA, UGT1A4, TXNDC12, DPYD, TDO2, SPTLC1, DGKI, CYP2B6, MIF

Column: Table_1.xlsx-Sheet1-Unnamed_36
Genes (20): LCLAT1, CPT2, NAA80, GSTM2, DGUOK, EARS2, HAAO, UGT1A7, CBR3, CDS1, SMPD3, PKLR, UMPS, POLA1, UGT1A5, ALDH1B1, GPX1, GALK2, PIK3C2B, UGT2A3

Column: Table_1.xlsx-Sheet1-Unnamed_37
Genes (20): CPT1B, GFUS, POLR3C, AGPAT3, GPX2, GATM, GPAT3, PIK3C2G, KDSR, UGT1A6, KYNU, UCK2, UGT2A3, UGT1A4, PNMT, ENTPD8, CYP2U1, UGT2B17, AKR1B1, SI

Column: Table_1.xlsx-Sheet1-Unnamed_38
Genes (19): ACOX1, PLA2G1B, UGT2A1, GPX3, POLE2, UGT1A1, DCT, NME3, TK1, LDHAL6A, AADAT, AGPAT4, ALDH2, MGLL, ALDH1A1, PGM1, CYP2A13, UGT8, PIP4K2A

Column: Table_1.xlsx-Sheet1-Unnamed_39
Genes (20): CMAS, PIK3C2A, POLR3G, LTA4H, GPAT4, EPRS1, IDH2, GBE1, POLD1, LCMT1, ASAH2, RETSAT, CYP3A7, TPH2, TK2, OTC, ECI2, PKM, UGT1A4, PGS1

Column: Table_1.xlsx-Sheet1-Unnamed_40
Genes (19): POLD2, PTEN, GPX4, ACMSD, PRODH2, POLR3F, UGT2B15, LYPLA1, ACOT12, ALDH9A1, TPO, UGT1A3, UGT1A1, PTGES, RDH12, ECI1, UPP1, PGM3, UGT1A9

Column: Table_1.xlsx-Sheet1-Unnamed_41
Genes (17): POLE, PLA2G1B, ACSL3, G6PC2, LRAT, GNPDA1, UGT1A3, TH, PRUNE1, GSTM5, CYP3A7, ALDH3A2, OAT, GPX5, IDH1, UGT2A1, PIP4K2C

Column: Table_1.xlsx-Sheet1-Unnamed_42
Genes (15): GMPPA, OPLAH, GPX1, CAD, RDH11, UGT1A3, UGT1A10, GANC, PNPLA3, FAH, ADPRM, CKM, CYP3A43, MINPP1, ACSL4

Column: Table_1.xlsx-Sheet1-Unnamed_43
Genes (14): IPPK, PLPP1, GCLM, CMPK2, ACY1, UGT1A5, CYP4A22, UGT1A8, PDE4B, G6PC1, CDIPT, CES1, GPI, GSTM5

Column: Table_1.xlsx-Sheet1-Unnamed_44
Genes (14): GMPPB, GGT6, UGT1A9, UGP2, SAT2, POLR1E, DGKQ, UGT1A7, PIK3CA, CYP2A6, PDE4C, GPX2, UGT1A10, PLPP2

Column: Table_1.xlsx-Sheet1-Unnamed_45
Genes (13): GPX3, ANPEP, PIK3CB, PDE3B, ALDH9A1, CDS2, NT5C1A, CYP2A7, GSTA1, AGPAT1, UGT1A8, NAT2, PGM1

Column: Table_1.xlsx-Sheet1-Unnamed_46
Genes (12): CYP4A22, UGT2B10, AGPAT2, GGT7, UGT1A7, PDE4A, POLR3A, ALDH3A2, GPX4, PIK3CD, DGKB, UGT1A6

Column: Table_1.xlsx-Sheet1-Unnamed_47
Genes (12): PLCG1, GSTO2, GSTA1, DCTD, CEL, UGT2B7, CKMT1B, GSTA2, DHRS4, CYP4F3, DGKG, NUDT2

Column: Table_1.xlsx-Sheet1-Unnamed_48
Genes (12): POLR2B, PLPP3, PLA2G4E, PYCR3, GPAT2, CYP1A1, UGT1A6, PLCG2, UGT2B4, GGT5, GMPR2, ALDH3A1

Column: Table_1.xlsx-Sheet1-Unnamed_49
Genes (13): POLR2A, GAA, GAMT, DGKA, CYP1A2, G6PD, PLCZ1, LIPF, UGT1A5, MAOB, UCK1, LTC4S, PDE6C

Column: Table_1.xlsx-Sheet1-Unnamed_50
Genes (12): DGKI, ODC1, PI4KB, GPI, GSTA2, DCK, ADH7, PDE6D, GGT6, UGT2B17, PRODH, GSTK1

Column: Table_1.xlsx-Sheet1-Unnamed_51
Genes (11): MAOA, PHOSPHO1, PIK3CG, GGT7, UGT2B15, ALDH4A1, UGT2B17, POLR2D, ADH6, PDE4D, AKR1C2

Column: Table_1.xlsx-Sheet1-Unnamed_52
Genes (10): UGT2A1, GGT5, POLR2C, AKR1C1, UGT2B15, PDE6A, INPP5E, AOX1, CKMT2, LCLAT1

Column: Table_1.xlsx-Sheet1-Unnamed_53
Genes (8): OCRL, PYCR2, PRIM1, ALDH3A1, UCK1, ALDH1A2, HPGDS, CYP1A1

Column: Table_1.xlsx-Sheet1-Unnamed_54
Genes (9): GPAT3, PI4KA, PRIM2, ODC1, PLA2G2C, UPB1, CYP3A43, UGT1A5, ADH7

Column: Table_1.xlsx-Sheet1-Unnamed_55
Genes (7): GSTK1, GNPAT, CYP1A2, TXNRD2, DHRS4L2, AK5, PTGDS

Column: Table_1.xlsx-Sheet1-Unnamed_56
Genes (7): LPCAT4, RDH16, CYP2A6, CYP1B1, PLA2G2D, CMPK1, GMPR

Column: Table_1.xlsx-Sheet1-Unnamed_57
Genes (7): ADH6, NME5, CYP2A7, UGT1A9, PLA2G4E, PLA2G12A, POLR3K

Column: Table_1.xlsx-Sheet1-Unnamed_58
Genes (7): GPAT4, PDE7B, UGT2A1, TBXAS1, RDH5, RRM2B, ADH7

Column: Table_1.xlsx-Sheet1-Unnamed_59
Genes (6): ALDH1A3, UGT2B10, CYP1A2, PDE5A, CHKA, PNP

Column: Table_1.xlsx-Sheet1-Unnamed_60
Genes (6): PLPP1, UGT2B7, ALDH3B1, ADH6, POLD4, POLR1B

Column: Table_1.xlsx-Sheet1-Unnamed_61
Genes (6): PLPP2, UPP2, GUCY1A2, PNPLA4, UGT2A1, ALDH3B2

Column: Table_1.xlsx-Sheet1-Unnamed_62
Genes (6): LYPLA2, UGT2B4, FHIT, CYP3A43, CTPS2, ALDH1A3

Column: Table_1.xlsx-Sheet1-Unnamed_63
Genes (6): POLR2J2, ADCY3, UGT1A9, UGT2B17, ALDH3B1, PLA2G2C

Column: Table_1.xlsx-Sheet1-Unnamed_64
Genes (6): AGPAT1, CDA, ADCY2, ALDH3B2, DHDH, UGT2B15

Column: Table_1.xlsx-Sheet1-Unnamed_65
Genes (5): ADCY1, PLA2G2D, GSTO2, NT5M, CYP3A43

Column: Table_1.xlsx-Sheet1-Unnamed_66
Genes (5): UGT2B10, UGT1A9, POLA1, DUT, LPCAT2

Column: Table_1.xlsx-Sheet1-Unnamed_67
Genes (5): UGT2B7, POLR3H, GSTO2, PLA2G12A, PDE3A

Column: Table_1.xlsx-Sheet1-Unnamed_68
Genes (5): AGPAT2, PDE2A, UCKL1, UGT2B4, UGT2B10

Column: Table_1.xlsx-Sheet1-Unnamed_69
Genes (5): UGT2B17, PDE1C, POLR2J3, UGT2B7, PLD1

Column: Table_1.xlsx-Sheet1-Unnamed_70
Genes (5): CHKB, UGT2B15, UGT2B4, POLR1A, ADSS1
